Paper: PMC3901084
Source: Rummagene, which extracts columns of genes from supplementary tables. Genes are given as human symbols even where the study used another organism, and not in the table's order.

Column: v1.xml-Table_1-Gene
Genes (7): ADCY10 CASR CLCN5 CLDN19 TRPV5 TRPV6 VDR

Column: v1.xml-Table_3-Gene
Genes (10): AGXT APRT GRHPR HPRT1 PRPS1 SLC22A12 SLC3A1 SLC7A9 UMPS XDH

Column: v1.xml-Table_3-Gene_Product
Genes (10): AGT APRT GRHPR HPRT1 MSMB SLC22A12 SLC3A1 SLC7A9 UMPS XDH
